Paper: PMC7839075
Source: Rummagene, which extracts columns of genes from supplementary tables. Genes are given as human symbols even where the study used another organism, and not in the table's order.

Column: v1.xml-Table_2-Gene
Genes (5): PLOD2 PTCH1 SGSM3 SMARCC1 TRIM71
